Paper: PMC12341276
Gene lists read by software from the paper's tables and supplementary files (Rummagene). Names were converted to human gene symbols, whatever the organism studied; row order is not kept.

Column: 13059_2025_3651_MOESM2_ESM.xlsx-Enriched_in_0_1_T_vs_1_T-NRIP1
Genes (67): SVIL ZBTB2 ATAD2 RFC1 TP53BP2 IQGAP1 CDC27 MAPK8IP2 UTRN AHNAK AMOT DBN1 MICAL3 DIDO1 YTHDF2 RNF169 SPEN IQGAP3 PREPL HMMR TPX2 TXLNG MRPL42 DYNC1LI1 PTP4A1 SPTAN1 MAP7D3 SYNE2 PPP1R9B RPL6 FLNB ACTN1 CMTR2 PALM2AKAP2 SIPA1L1 FBXO34 ANK3 GAS2L3 WAC IDI1 MKI67 TES PRKDC MYO18A KIF5B ACTN4 PPP2CA PEAK1 ABCE1 SPTBN2 NFE2L2 SPTBN1 CLIP1 TARS1 ZNF711 LIMA1 TMEM263 IQGAP2 ANLN MAP7D2 SRRM2 HMGCS1 PTBP3 FLNA SRRM1 FAM13B KIAA1671

Column: 13059_2025_3651_MOESM4_ESM.xlsx-Pellet_log2_FC_2_Padj_E-150-Unnamed_0
Genes (35): FBXO34 KIAA1671 MYLK SPTBN1 AMOT PLEC SYNE2 DYNC1H1 AHNAK SIPA1L1 IQGAP1 SPTAN1 LIMCH1 TES SVIL IQGAP3 FLNB MICAL3 ANLN ANK3 ZC3H13 PEAK1 CHD6 MACF1 PDCD11 UTRN IQGAP2 LMO7 KMT2A DIAPH1 AKAP12 ACTN4 CGN GAS2L3 SPTBN2

Column: 13059_2025_3651_MOESM5_ESM.xlsx-Pellet_log2_FC_2_Padj_E-150-Unnamed_0
Genes (54): DSP SYNE2 NFKBIZ FLNB MICAL3 OPHN1 ARHGEF17 AHNAK MAB21L3 URB1 SHANK2 MACF1 DST ERC1 ABCC9 LENG8 FAM241A IQGAP1 WSB1 TTN LMO7 CREBZF SHISA9 ADGRV1 SPTBN1 CCNL2 ASPM DYNC1H1 SVIL SPTBN2 CASR MKI67 TRNT1 PPP1R9A NPIPB5 SPTAN1 NABP1 PLEC MYLK KPNA5 TBC1D8B DIAPH1 PPL POLR2J3 SULT1B1 DBN1 UTRN RBM4 NLRP1 EPPK1 RBM14 CGN NMNAT3 NPIPB13
